Paper: PMC7406665
Gene lists read by software from the paper's tables and supplementary files (Rummagene). Names were converted to human gene symbols, whatever the organism studied; row order is not kept.

Column: Table_5.XLSX-Table_S5-Unnamed_1
Caption: shared by Inner Mongolia camels were identified between all three comparisons (Figure 2 and **Supplementary Tables S5**)  Click here for additional data file
Genes (209): AKAP14 AMELX AMOT AR ARHGAP6 ARL13A ATF2 ATG4A ATP5MC3 BCAN BCL11A BGLAP BRD8 CACNA1F CCDC120 CCDC39 CCT3 CDC23 CDC25C CDKN2C CEP120 CEP70 CHRNA9 CITED1 CNKSR2 COL4A6 CRABP2 CSNK1G3 CSTF2 CTNNA1 CXCR3 CXXC5 DMD DMRTA2 DNAJC18 DNAJC19 DOCK11 EBP ECSCR EDA2R EGR1 EIF1AX ERAS ERCC6L ESYT3 ETF1 FAF1 FAIM FAM53C FOXL2 FRMPD3 FTSJ1 FXR1 GATA1 GCNA GFRA3 GJB1 GLOD5 GPATCH4 GPKOW GRIA3 GRIPAP1 HAPLN2 HDAC6 HDAC8 HDGF HIBCH HSPA9 IL1RAPL1 IL1RAPL2 INPP1 INSRR IQGAP3 ISG20L2 ITGB1BP2 KCND1 KDM3B KIAA1210 KIF20A KLHL13 LAS1L LHFPL1 LRRTM2 MAGIX MAP7D2 MATR3 MED6 MEF2D METTL25B MFSD6 MID1 MID2 MRAS MRPL24 MRPS22 MSTN MZB1 N4BP2 NAXE NES NHSL2 NKAP NKRF NME5 NONO NOX1 NR0B1 NRG2 NRK NTRK1 OGT OTUD5 PAIP2 PAPOLG PAQR6 PCDH11X PCDH19 PCSK1N PDS5A PEAR1 PEX13 PGRMC1 PHKA1 PIK3CB PIM2 PIN4 PLP2 PMF1 PMS1 PORCN PPFIA2 PQBP1 PRAF2 PRCC PRDM6 PRICKLE3 PROB1 PRPS1 PSD2 PSMD10 PUS10 RBM3 RBM47 REEP2 REL RHBG RHOH RHOXF1 RNF11 RNF113A RPL39 RPS4X RPS6KA3 RTL5 SANBR SEMA4A SEPTIN6 SERPINA7 SH2D1A SH2D2A SH3KBP1 SIL1 SLC23A1 SLC25A43 SLC25A44 SLC25A5 SLC35A2 SLC38A5 SLC8A3 SLITRK4 SMG5 SMOC1 SPATA24 SRPX2 STAG2 STING1 SUV39H1 SYNJ2BP SYP SYTL4 TAF1 TBC1D25 TFE3 THOC2 TIMM17B TMEM47 TMEM79 TNMD TRMT2B TSACC TSC22D3 TSPAN6 TTC14 TTC24 TTC39A TTC9 UBE2A UBE2D2 UPF3B VSIG1 WAS WDR13 WDR44 WDR45 XIAP XKRX ZC3H12B ZC4H2 ZMYM3

Column: Table_5.XLSX-Table_S6-Unnamed_1
Caption: shared by Inner Mongolia camels were identified between all three comparisons (Figure 2 and **Supplementary Tables S5**)  Click here for additional data file
Genes (325): AARSD1 ABCG4 ACAP3 ACLY ACP2 ACRBP ADAD1 AFG2A AGBL4 AHNAK ALG13 AMBRA1 AMELX ANKRD65 AOC2 AOC3 ARCN1 ARFGAP2 ARHGAP1 ARHGAP6 ARHGEF39 ASRGL1 ATG13 ATN1 ATOSB ATP5MG ATP6V0A1 AURKAIP1 B3GALT6 B3GAT3 BBS12 BCL9L BECN1 BEND2 BLTP1 BRCA1 BSCL2 C1QTNF12 C1QTNF5 C2CD2L CA9 CAVIN1 CBL CCDC107 CCDC160 CCNL2 CCR10 CD3D CD3E CD3G CD4 CD72 CDC25C CDC45 CDCA3 CDKL5 CELF1 CENATAC CEP83 CHD4 CHRM1 CHRM4 CIMIP2B CKAP5 CLDN5 CNP CNTD1 CNTNAP1 COASY COL4A5 COL4A6 COPS7A COPS7B CPTP CRKL CSKMT CTNNA1 CXCR5 DDB2 DDX6 DGCR2 DGKZ DHX58 DIS3L2 DMD DNAJB5 DNAJC7 DPAGT1 DRC12 DVL1 EEF1G EGR1 EML3 ENO2 EPHA3 ESS2 ETF1 EZH1 F2 FAM114A1 FAM53C FANCG FGF2 FOXR1 G6PC1 GANAB GAPDH GFRA3 GHDC GNB1 GNB1L GNB3 GNG3 GPC3 GPR162 GRIA3 HARBI1 HCRT HEPH HINFP HMBS HNRNPUL2 HPRT1 HSD17B1 HSPA9 HSPB9 HYOU1 IFFO1 IFI35 IFT46 IL2 IL21 INCENP ING4 INTS11 INTS5 IRS4 JAML KAT2A KCNH4 KDM3B KLB KLHL10 KLHL11 KLHL22 KLHL5 KMT2A LAG3 LBHD1 LIAS LPAR5 LRP4 LRRC23 LRRTM2 MADD MCAM MDK MED15 MFRP MIB2 MLF2 MLX MMP23B MORF4L2 MPZL2 MPZL3 MRPL20 MRPL40 MSL3 MSN MTA2 MXRA8 MYBPC3 MZT2B NADK NAGLU NBR1 NCAPD2 NHERF4 NHS NKIRAS2 NLRX1 NOP2 NPPC NR1H3 NT5C3B NUDT6 NXF1 ODAD4 P2RX6 P3H3 PACSIN3 PAPOLG PDE6D PEX13 PHF6 PHLDB1 PI4KA PIANP PIGO PLEKHH3 PLP1 PLXNC1 POLR2G PPEF1 PSMC3 PSMC3IP PSME3 PTGES3L PTMA PTMS PUS10 PUSL1 RAB5C RAI2 RAMP2 RAPSN REEP2 REL REPS2 RETREG3 RFC1 RND2 RNF223 RNF26 ROM1 RPL27 RPL9 RPS25 RS1 RUNDC1 RUSC2 SANBR SCARF2 SCGB1A1 SCML1 SCML2 SCN2B SCN4B SCNN1D SDF4 SEPTIN5 SERPIND1 SH2D1A SIL1 SIT1 SLC25A1 SLC37A4 SLC39A13 SLC3A2 SLC5A9 SLC7A4 SLITRK4 SMIM14 SMPD4 SNAP29 SPATA6 SPI1 SPSB2 SSU72 STAG2 STAT3 STAT5A STAT5B STOML2 STX5 TAF6L TBX1 TCEAL1 TCEAL3 TCEAL4 TENM1 TESK1 THAP7 THOC2 TMCC3 TMEM106A TMEM156 TMEM179B TMEM223 TMEM240 TMEM25 TMEM278 TMEM31 TMEM47 TNFRSF18 TNFRSF4 TPI1 TPM2 TRABD2B TRAPPC4 TRPC5 TRPC5OS TSSK1B TSSK2 TTC36 TTC9C TTLL10 TUBG2 TUT1 TXNRD2 UBE2J2 UBE4A UBXN1 UFD1 UGDH UNC13B UPK2 USP2 USP34 USP5 VAT1 VCP VPS11 VPS25 VSIG4 VWA1 WDR19 WDR74 WNK4 XIAP ZBTB3 ZNF384 ZNF408 ZNF74

Column: Table_5.XLSX-Table_S7-Unnamed_1
Caption: shared by Inner Mongolia camels were identified between all three comparisons (Figure 2 and **Supplementary Tables S5**)  Click here for additional data file
Genes (252): ABCG4 ACAP2 ACE2 ACTR10 ACVR2A ADAD1 AFG2A AHNAK ALG13 AMELX ANKAR AP1S2 APOD ARAP1 ARCN1 ARHGAP6 ARHGEF17 ARID4A ASB16 ASNSD1 ASRGL1 ATG16L2 ATP5MG ATXN7L3 B3GAT3 BBS12 BCAN BCL9L BDH1 BGLAP BLTP1 BMX BSCL2 C1QTNF5 C2CD2L CA5B CBL CCDC160 CCIN CCT3 CD300LG CENATAC CHD1 CHRM1 CLPB CLTA CLTRN CRABP2 CRYL1 CSKMT CT83 CTPS2 CXCR5 DACT1 DDX6 DENND1A DHX8 DMD DOCK11 DPAGT1 DRC12 DUSP3 EEF1AKMT1 EEF1G EML3 ETV4 FAM114A1 FAM120C FAM168A FAM171A2 FCHSD2 FGF2 FGF9 FOXR1 G6PC3 GANAB GJA3 GJB6 GLIPR2 GNE GNG3 GPATCH4 GPC3 GPR101 GRIA3 GRN GRPR HAPLN2 HDAC5 HDGF HIBCH HINFP HMBS HNRNPUL2 HPRT1 HRCT1 HYOU1 IFT46 IFT88 IL13RA1 IL17D IL2 IL21 INCENP INPP1 INSRR INTS5 IQGAP3 ISG20L2 KIAA0586 KIAA1210 KLB KLHL5 KMT2A LATS2 LBHD1 LIAS LONRF3 LSM12 MCAM MED6 MEF2D MELK MEOX1 METTL25B MFRP MFSD6 MICU2 MID1 MORF4L2 MPP2 MPP3 MRPL24 MSTN MTA2 N4BP2 NAGS NAXE NES NEXMIF NHERF4 NLRX1 NTRK1 NUDT6 NXF1 ORC4 ORMDL1 OSGEPL1 P2RY2 P2RY6 PAQR6 PDE2A PDS5A PEAR1 PGRMC1 PHF6 PHF8 PHLDB1 PLAC1 PLP1 PMF1 PMS1 POLR2G PPFIA2 PPP1R2 PPY PRCC PSMA3 PSPC1 PYY RBBP7 RBMS1 RECK RELT RFC1 RGMB RHBG RLIM RNF26 RNF38 ROM1 RPL9 RPS25 RTL4 RUNDC3A S100G SAP18 SCGB1A1 SEMA4A SH2D2A SKA3 SLC16A2 SLC25A39 SLC25A44 SLC37A4 SLC3A2 SLC40A1 SLC6A14 SLC8A3 SMG5 SMIM14 SMOC1 SOST STARD10 STX5 SYAP1 SYNJ2BP TAF6L TCEAL1 TCEAL3 TCEAL4 THOC2 TIMM9 TMEM101 TMEM156 TMEM179B TMEM223 TMEM25 TMEM31 TMEM79 TMUB2 TOMM20L TRAPPC4 TRPC5 TRPC5OS TSACC TTC24 TTC36 TTC9 TTC9C TUT1 TXLNG UBE2K UBE4A UBTF UBXN1 UGDH UPK2 USP2 VPS11 WDR19 WDR74 WNK3 XIAP XPO4 XXYLT1 ZBTB3 ZCCHC12 ZCCHC13 ZDHHC20 ZIC3 ZRSR2

Column: Table_5.XLSX-Table_S8-Unnamed_1
Caption: shared by Inner Mongolia camels were identified between all three comparisons (Figure 2 and **Supplementary Tables S5**)  Click here for additional data file
Genes (169): A4GNT ACSS3 ADAMTS9 AFM AFP AKAP14 ALB ALG13 AMELX AMOT ANKRD17 ARCN1 ARHGAP6 ARMC8 ATP5MG B4GALT5 BABAM2 BEND2 CAD CCDC121 CCDC160 CD3D CD3E CD3G CDKL5 CEP120 CEP70 CITED1 CLDN2 COL4A5 COL4A6 CSNK1G3 CXCR3 DBR1 DDX6 DMD DNAAF6 DNAJC5G DZIP1L EHBP1 EIF2B4 ERCC6L ESYT3 FAIM FNDC4 FOXL2 FOXO4 GCKR GCNA GJB1 GPC3 GPN1 GRIA3 GTF3C2 HDAC8 HPRT1 IFT172 IFT46 IL1RAPL1 IL1RAPL2 IL2RG IRS4 ITGB1BP2 JAML KCNB1 KMT2A KRTCAP3 LARP6 LHFPL1 LIN7A LRRC49 LSAMP MED12 MID1 MORC4 MORF4L2 MPV17 MPZL2 MPZL3 MRAS MRPL33 MSL3 MYF5 MYF6 NHSL2 NKAP NKRF NLGN3 NME9 NONO NRBP1 NRK NUP62CL OGT OTX1 PAPOLG PCDH11X PEX13 PHF6 PHLDB1 PIK3CB PIN4 PLP1 PPFIA2 PPIC PPM1G PRDM6 PRICKLE2 PTGIS PTPRQ PUS10 RASGRP3 RASSF6 RBKS RBM41 REL RHOXF1 RIPPLY1 RNF113A RNF114 RNF128 RPL39 RPS4X RTL5 SANBR SCML2 SCN2B SCN4B SEPTIN6 SH2D1A SLC25A43 SLC25A5 SLC30A3 SLC4A1AP SLC9A8 SLITRK4 SNAI1 SNX17 SNX2 SNX24 SPATA2 STAG2 SUPT7L TAF1 TBC1D8B TCEAL1 TCEAL3 TCEAL4 TENM1 THOC2 TMEM25 TMEM31 TRIM54 TRPC5 TRPC5OS TSLIG3A TTC36 UACA UBE2A UBE4A UCN UPF3B USP34 WDPCP XIAP ZMYM3 ZNF512 ZNF513 ZNF608

Column: Table_5.XLSX-Table_S9-Unnamed_1
Caption: shared by Inner Mongolia camels were identified between all three comparisons (Figure 2 and **Supplementary Tables S5**)  Click here for additional data file
Genes (278): AARSD1 ABCG4 ACER3 ACLY ACTB ADAM10 ADAMTS3 ADD1 AHNAK ALDH1A2 ALG13 AMELX ANKRD17 AOC2 AOC3 AQP9 ARCN1 ARHGAP18 ARHGAP6 ARHGEF39 ARL6 ARVCF ASRGL1 ATOSB ATP5MG ATP6V0A1 B3GAT3 B3GNT6 BCL9L BECN1 BEND2 BRCA1 BSCL2 C1QTNF5 C2CD2L CA9 CAPN5 CAVIN1 CBL CCDC107 CCDC160 CCR10 CD3D CD3E CD3G CD72 CDC25C CDC45 CDKL5 CENATAC CFAP99 CHRM1 CIMIP2B CLDN5 CNIH3 CNIH4 CNP CNTD1 CNTNAP1 COASY COL4A5 COL4A6 COMT CRYBG3 CSKMT CTNNA1 CXCR5 DDX6 DEGS1 DGCR2 DGCR8 DHX58 DMD DNAH14 DNAJB5 DNAJC7 DOK7 DPAGT1 DRC12 EEF1G EGR1 EID3 EML3 ENAH EPHA6 ESS2 ETF1 EZH1 FAM193A FAM53C FANCG FBXL18 FOXR1 FSCN1 G6PC1 GANAB GFRA3 GHDC GLT8D2 GNB1L GNG3 GPC3 GRIA3 GRK4 HCFC2 HCRT HEPH HGFAC HINFP HMBS HNRNPUL2 HPRT1 HSD17B1 HSP90B1 HSPA9 HSPB9 HTT HYOU1 IFI35 IFT46 INCENP INTS5 IRS4 JAML KAT2A KCNH4 KDM3B KLF14 KLHL10 KLHL11 KMT2A LAMA2 LBHD1 LBR LIPC LRPAP1 LRRC32 LRRTM2 MCAM MFRP MKLN1 MLX MORF4L2 MPZL2 MPZL3 MRPL40 MSANTD1 MSL3 MSN MTA2 MYO7A NAGLU NBR1 NFYB NHERF4 NHS NKIRAS2 NLRX1 NOP14 NT5C3B NT5DC3 NVL NXF1 ODAD4 OMP PAK1 PAPOLG PEX13 PHF6 PHLDB1 PIGO PLEKHH3 PLP1 POLR2G PPEF1 PSMC3IP PSME3 PTGES3L PTPRK PUS10 RAB5C RAI2 RAMP2 RANBP1 RASGRP3 RBAK REEP2 REL REPS2 RETREG3 RGS12 RND2 RNF216 RNF26 RNF4 ROM1 RPL27 RPS25 RS1 RUNDC1 RUSC2 SANBR SCARF2 SCGB1A1 SCML1 SCML2 SCN2B SCN4B SEPTIN5 SH2D1A SH3BP2 SIL1 SIT1 SLC25A1 SLC29A4 SLC37A4 SLC3A2 SLC75A1 SLITRK4 STAB2 STAG2 STAT3 STAT5A STAT5B STOML2 STX5 TAF6L TANGO2 TBX1 TCEAL1 TCEAL3 TCEAL4 TENM1 TESK1 THOC2 TMEM106A TMEM179B TMEM223 TMEM25 TMEM31 TMEM47 TNIP2 TNRC18 TPM2 TRAPPC4 TRMT2A TRPC5 TRPC5OS TSKU TSLIG3A TSSK1B TSSK2 TTC36 TTC9C TUBG2 TUT1 TXNRD1 TXNRD2 UBE4A UBXN1 UFD1 UNC13B UPK2 USP2 USP34 VAT1 VCP VPS11 VPS25 VSIG4 WDR26 WDR74 WNK4 XIAP ZBTB3 ZDHHC8 ZNF608 ZNF74

Column: Table_5.XLSX-Table_S10-Unnamed_1
Caption: shared by Inner Mongolia camels were identified between all three comparisons (Figure 2 and **Supplementary Tables S5**)  Click here for additional data file
Genes (337): AARSD1 ACE2 ACER3 ACLY ACSS3 ADAMTS3 AFM AFP AHNAK AIFM1 ALB ALDH1L2 ANKRD17 AOC2 AOC3 AP1S2 AP3S1 APPL2 ARFIP2 ARHGEF39 ARID5B ARL14EPL ARL6 ARMCX1 ARMCX2 ARMCX3 ARMCX4 ASRGL1 ATF2 ATG12 ATMIN ATOSB ATP5MC3 ATP6V0A1 B3GAT3 B3GNT6 BCO1 BCORL1 BECN1 BEND2 BEX5 BFAR BMX BRCA1 BSCL2 C2CD3 CA5B CA9 CAPN5 CAVIN1 CCDC107 CCDC117 CCDC160 CCIN CCR10 CD72 CDKL5 CDO1 CENPN CEP120 CEP41 CHEK2 CHN1 CIMIP2B CLTA CLTRN CMC2 CNIH3 CNP CNTD1 CNTNAP1 COASY COL4A5 COL4A6 COMMD10 COPG2 CPA1 CPA2 CPA4 CPA5 CPSF7 CREB3 CSKMT CSNK1G3 CTPS2 DAGLA DCHS1 DDB1 DHX58 DMD DNAH14 DNAJB13 DNAJB5 DNAJC7 EEF1G ELF4 EML3 ENAH EPHA6 EZH1 FABP2 FADS1 FAM221B FANCG FEM1C FEN1 G6PC1 GAN GANAB GBA2 GCSH GHDC GLIPR2 GNAI1 GNAT3 GNE GNG3 GPC3 GPR21 GRIA3 GRID2 GRPR HCRT HEPH HINT2 HNRNPUL2 HPRT1 HPX HRCT1 HSCB HSD17B1 HSPB9 IFI35 IL1RN IL36A IL36B IL36G IL36RN IL37 IL38 ILK INCENP INTS5 IRS4 KAT2A KCNH4 KLF14 KLHL10 KLHL11 LARP6 LBHD1 LBR LIN7A LRRC32 LRRC49 LSAMP MELK MEST METTL14 MKLN1 MLX MOXD1 MPV17L MRPL17 MRPL48 MSMP MSN MTA2 MYF5 MYF6 MYO7A MYOZ2 MYRF NAGLU NBR1 NHS NKIRAS2 NLRP14 NPR2 NT5C3B NTAN1 NXF1 OBI1 OCRL ODAD4 OMP P4HA3 PAAF1 PAK1 PARN PAX8 PDCL PDE5A PDXDC1 PGM2L1 PHF6 PIGA PIGO PIR PKD1L2 PLAC1 PLCG2 PLEKHH3 POLR2G POU4F1 PPEF1 PPFIA2 PPIC PPME1 PRDM6 PSD4 PSMC3IP PSME3 PTGES3L PTPRQ RAB33A RAB5C RAB6A RABGAP1 RAI2 RAMP2 RASGRP3 RASSF6 RBBP7 RC3H2 RECK REPS2 RETREG3 RGP1 RND2 RNF38 ROM1 RPIA RPL27 RPS12 RRN3 RRP8 RS1 RTKN2 RUNDC1 RUSC2 S100G SASH3 SAXO4 SCGB1A1 SCML1 SCML2 SDHAF2 SEC24D SH2D1A SIT1 SLC18B1 SLC25A14 SLC3A2 SLC41A2 SLITRK4 SNX2 SNX24 SPAG8 STAG2 STAT3 STAT5A STAT5B STOML2 STRBP STX5 STX7 SYAP1 SYNPO2 SYT7 TAAR1 TAAR5 TAAR6 TAAR9 TAF10 TAF6L TBL1XR1 TENM1 TESK1 THOC2 TICAM2 TIMM10B TKFC TLN1 TMED7 TMEM106A TMEM138 TMEM179B TMEM216 TMEM223 TMEM258 TMEM47 TMEM8B TPM2 TPP1 TRIM3 TSGA13 TSKU TSLIG3A TTC28 TTC9C TUBG2 TUT1 TXLNG UACA UBXN1 UCP2 UCP3 UNC13B USP53 UTP14A VAT1 VCP VEGFD VNN1 VNN2 VPS25 VPS37C VSIG4 VWCE WASHC4 WDR74 WNK4 XBP1 XIAP XPNPEP2 ZBTB26 ZBTB3 ZBTB6 ZDHHC9 ZMAT1 ZNF214 ZNF215 ZNF280C ZNF608 ZNRF3 ZRSR2

Column: Table_5.XLSX-Table_S11-Unnamed_1
Caption: shared by Inner Mongolia camels were identified between all three comparisons (Figure 2 and **Supplementary Tables S5**)  Click here for additional data file
Genes (225): ABCB6 ACE2 ACOT9 AIFM1 AKAP14 ALG13 AMELX AMOT ANKAR AP1S2 APOO AR ARHGAP6 ASIC4 ATF2 ATG4A ATG9A ATP5MC3 BCORL1 BMX CA5B CACNA1F CATIP CCDC120 CDK5R2 CDKN2C CFAP47 CFAP65 CHPF CITED1 CLDN2 CLTRN CNOT9 CNPPD1 COL4A5 COL4A6 CRYBA2 CTDSP1 CTDSPL2 CTPS2 CXCR3 CXXC5 DES DMRTA2 DNAAF6 DNAJB2 DNAJC18 DNAJC19 DNPEP EBP ECSCR EDA2R EIF2S3 ELF4 ERAS ERCC6L FAF1 FEV FOXP2 FRMD5 FRMPD3 FRMPD4 FTSJ1 FXR1 GATA1 GCNA GJB1 GLB1L GLOD5 GMPPA GOLM2 GPKOW GPR101 GPR119 GRIA3 GRIPAP1 GRPR HDAC6 HDAC8 HIBCH IHH IL13RA1 IL1RAPL1 IL1RAPL2 INHA INPP1 IRS4 ITGB1BP2 KCND1 KIAA1210 KLHL15 LHFPL1 LONRF3 MAGIX MATR3 MEF2C MFSD6 MID1 MID2 MORC4 MORF4L2 MSTN MZB1 NHEJ1 NHSL2 NKAP NKRF NONO NR0B1 NRG2 NRK NUP62CL OBSL1 OGT ORMDL1 OSGEPL1 OTUD5 PAIP2 PCDH11X PCSK1N PGRMC1 PIM2 PIN4 PIR PLCD4 PLP1 PLP2 PMS1 PNKD PORCN PPP1R3A PQBP1 PRAF2 PRDX4 PRICKLE3 PRKAG3 PROB1 PRPS1 PSD2 PSMD10 PTCHD1 PTPRN RAB33A RBBP7 RBM3 RBM41 RBMX RBMX2 RESP18 RETREG2 RHOXF1 RIPPLY1 RNF11 RNF113A RNF128 RNF25 RPL39 RPS4X RTL4 RTL5 S100G SAT1 SEPTIN6 SERPINA7 SIL1 SLC11A1 SLC23A1 SLC23A3 SLC25A14 SLC25A43 SLC25A5 SLC35A2 SLC38A5 SLITRK4 SOX2 SPATA24 SPEG STAG2 STING1 STK16 STK36 SUV39H1 SYAP1 SYP TAF1 TBC1D25 TBC1D8B TCEAL1 TCEAL3 TCEAL4 TFE3 THOC2 TIMM17B TMEM161B TMEM198 TMEM31 TRPC5 TRPC5OS TSC22D3 TTC39A TTLL4 TUBA4A TXLNG UBE2A UBE2D2 UPF3B USP37 UTP14A VIL1 VSIG1 WAS WDR13 WDR45 WNT10A WNT6 XIAP ZCCHC12 ZDHHC9 ZFAND2B ZIC3 ZMYM3 ZNF142 ZNF280C ZNF674 ZRSR2

Column: Table_5.XLSX-Table_S12-Unnamed_1
Caption: shared by Inner Mongolia camels were identified between all three comparisons (Figure 2 and **Supplementary Tables S5**)  Click here for additional data file
Genes (245): ABCG4 ACAP3 ACE2 ACTR10 ACVR2A AHNAK ALG13 AMELX ANKAR ANKRD65 AP1S2 ARAP1 ARCN1 ARHGAP6 ARHGEF17 ARID4A ARL2 ASNSD1 ASRGL1 ATG16L2 ATG2A ATP5MG AURKAIP1 B3GALT6 B3GAT3 BATF2 BCAN BCL9L BGLAP BMX BSCL2 C1QTNF12 C2CD2L CA5B CALML6 CAPN1 CATSPERH CCDC160 CCIN CCNL2 CCT3 CDC42BPG CDC42EP2 CDCA5 CENATAC CHD1 CHRM1 CLCN4 CLPB CLTA CLTRN CPTP CRABP2 CSKMT CT83 CTPS2 CXCR5 DACT1 DDX6 DENND1A DMD DOCK11 DPAGT1 DPF2 DVL1 EEF1G EHD1 EML3 FAM120C FAM168A FAU FCHSD2 FOXR1 FRMD7 FRMD8 GABRD GANAB GLIPR2 GNB1 GNE GNG3 GPATCH4 GPC3 GPHA2 GPR101 GRIA3 GRPR HAPLN2 HDGF HIBCH HINFP HMBS HNRNPUL2 HPRT1 HRCT1 HS6ST2 HYOU1 IFT46 IL13RA1 INCENP INPP1 INSRR INTS11 INTS5 IQGAP3 ISG20L2 KIAA0586 KIAA1210 KMT2A LBHD1 LONRF3 MAP4K2 MBNL3 MEF2D MELK MEN1 METTL25B MFSD6 MIB2 MID1 MMP23B MORF4L2 MRPL20 MRPL24 MRPL49 MSTN MTA2 MXRA8 NAALADL1 NADK NAXE NES NEXMIF NLRX1 NRXN2 NTRK1 NXF1 ORC4 ORMDL1 OSGEPL1 P2RY2 P2RY6 PAQR6 PAX5 PDE2A PEAR1 PGRMC1 PHF6 PHF8 PHLDB1 PLAC1 PLP1 PMF1 PMS1 POLA2 POLR2G PPP2R5B PRCC PSMA3 PUSL1 PYGM RAP2C RASGRP2 RBBP7 RBMX RECK RELT RGMB RHBG RLIM RNF38 ROM1 RPS25 RTL4 S100G SAC3D1 SCGB1A1 SCNN1D SDF4 SF1 SH2D2A SLC16A2 SLC25A45 SLC37A4 SLC3A2 SLC40A1 SLC6A14 SMG5 SNX15 SPDYC SSU72 STARD10 STK26 STX5 SYAP1 SYVN1 TAF6L TCEAL1 TCEAL3 TCEAL4 THOC2 TIGD3 TIMM9 TM7SF2 TMEM161B TMEM179B TMEM223 TMEM240 TMEM25 TMEM278 TMEM31 TMEM52 TMEM79 TNFRSF18 TNFRSF4 TOMM20L TRAPPC4 TRPC5 TRPC5OS TSACC TTC24 TTC36 TTC9C TTLL10 TUT1 TXLNG UBE2J2 UBE4A UBXN1 UPK2 VPS11 VPS51 VWA1 WDR74 WNK3 WWC3 XIAP ZBTB3 ZCCHC12 ZCCHC13 ZFPL1 ZIC3 ZNF674 ZNHIT2 ZRSR2

Column: Table_5.XLSX-Table_S13-Unnamed_1
Caption: shared by Inner Mongolia camels were identified between all three comparisons (Figure 2 and **Supplementary Tables S5**)  Click here for additional data file
Genes (257): AARSD1 ACAP3 ACE2 ACLY ACRBP AIFM1 ANKAR ANKRD65 AOC2 AOC3 AP1S2 ARHGEF39 ARMCX1 ARMCX2 ARMCX3 ARMCX4 ASNSD1 ATN1 ATOSB ATP6V0A1 AURKAIP1 B3GALT6 BCORL1 BECN1 BEND2 BEX5 BMX BRCA1 C1QTNF12 CA5B CA9 CAVIN1 CCDC107 CCDC160 CCIN CCNL2 CCR10 CD27 CD4 CD72 CDC45 CDCA3 CDK1 CDKL5 CEP83 CHD4 CIMIP2B CLDN5 CLTA CLTRN CNP CNTD1 CNTNAP1 COASY COL4A5 COL4A6 COPS7A CPTP CREB3 CTPS2 DGCR2 DHX58 DMD DNAJB5 DNAJC7 DVL1 ELF4 ENO2 ESS2 EZH1 FAM221B FANCG G6PC1 GAPDH GBA2 GHDC GLIPR2 GNAI1 GNAT3 GNB1 GNB3 GNE GPC3 GPR162 GPR21 GRIA3 GRPR HCRT HEPH HIBCH HINT2 HPRT1 HRCT1 HS6ST2 HSD17B1 HSPB9 IFFO1 IFI35 ING4 INPP1 INTS11 IRS4 KAT2A KCNH4 KLHL10 KLHL11 KLHL22 LAG3 LPAR5 LRRC23 LSAMP LTBR MBNL3 MED15 MELK MFSD6 MIB2 MLF2 MLX MMP23B MRPL20 MRPL40 MRPL51 MSMP MSN MSTN MXRA8 MZT2B NADK NAGLU NBR1 NCAPD2 NHS NKIRAS2 NOP2 NPR2 NT5C3B OCRL ODAD4 ORMDL1 OSGEPL1 P2RX6 P3H3 PAX5 PDCL PHF6 PIANP PIGA PIGO PIR PLAC1 PLEKHH3 PLXNC1 PMS1 PPEF1 PPIC PRDM6 PSMC3IP PSME3 PTGES3L PTMS PUSL1 RAB33A RAB5C RABGAP1 RAI2 RAMP2 RAP2C RBBP7 RC3H2 RECK REPS2 RETREG3 RGP1 RHOBTB1 RND2 RNF223 RNF38 RPL27 RS1 RUNDC1 RUSC2 S100G SASH3 SCARF2 SCML1 SCML2 SCN7A SCN9A SCNN1A SCNN1D SDF4 SH2D1A SIT1 SLC25A1 SLC25A14 SLC40A1 SLC7A4 SLITRK4 SMPD4 SNX2 SNX24 SPAG8 SPSB2 SSU72 STAG2 STAT3 STAT5A STAT5B STOML2 STRBP SYAP1 TAPBPL TENM1 TESK1 THAP7 THOC2 TLN1 TMCC3 TMEM106A TMEM240 TMEM278 TMEM47 TMEM8B TNFRSF18 TNFRSF4 TPI1 TPM2 TSSK1B TSSK2 TTLL10 TUBG2 TXLNG UBE2J2 UFD1 UNC13B USP5 UTP14A VAMP1 VAT1 VCP VEGFD VPS25 VSIG4 VWA1 WNK4 XIAP XIRP2 XPNPEP2 ZBTB26 ZBTB6 ZDHHC9 ZMAT1 ZNF280C ZNF384 ZNF74 ZRSR2

Column: Table_5.XLSX-Table_S14-Unnamed_1
Caption: shared by Inner Mongolia camels were identified between all three comparisons (Figure 2 and **Supplementary Tables S5**)  Click here for additional data file
Genes (362): ABHD11 ACTB ADAD2 AKAP14 ALG6 AMELX AMOT AP5B1 AR ARHGAP6 ARHGEF2 ARHGEF3 ARL13A ARL2 ARMCX5 ASH1L ATF2 ATG2A ATG4A ATOSB ATP2C2 ATP5MC3 ATR BATF2 BAZ1B BCL7B BRD8 BUD23 CACNA1F CADM2 CAMLG CAPN1 CATSPER3 CATSPERH CCDC120 CCDC141 CCDC47 CCDC66 CCDC85B CD101 CD2 CD58 CD79B CDC23 CDC25C CDC42BPG CDC42EP2 CDCA5 CDK16 CDKL3 CDKN2C CEP120 CFL1 CITED1 CLDN3 CLDN4 CNKSR2 COL4A5 COL4A6 COTL1 CRISPLD2 CSNK1G3 CSTF2 CTNNA1 CTSW CXCR3 CXXC5 DAP3 DCAF7 DDX42 DDX46 DMD DMRTA2 DNAAF1 DNAJB5 DNAJC18 DNAJC30 DOCK11 DPF2 DRAP1 EBP ECSCR EDA2R EFCAB7 EFEMP2 EGR1 EHBP1L1 EHD1 EIF1AX EIF5A2 ELAVL4 ELN ENTREP3 EPAS1 ERAS ERCC6L ESX1 ETF1 FAF1 FAM199X FAM53C FAM89B FANCG FAU FBXL18 FDPS FIBP FKBP6 FOSL1 FRMD8 FRMPD3 FSCN1 FTSJ1 FTSJ3 FZD9 GATA1 GBA1 GCNA GFRA3 GJB1 GK5 GLOD5 GON4L GPHA2 GPKOW GPRASP3 GRIA3 GRIPAP1 HCN3 HDAC6 HDAC8 HIBCH HSDL1 HSPA9 IGSF3 IL17RD IL1RAPL1 IL1RAPL2 INPP1 ITGB1BP2 ITGB3BP JADE2 JADE3 KAT5 KCND1 KCNG4 KCNH6 KCNK7 KCNMB2 KDM3B KIAA1210 KIF20A KL KLHL13 KLHL36 LAMTOR2 LAS1L LHFPL1 LIMD2 LRRTM2 LTBP3 MAGIX MAP3K11 MAP3K3 MAP4K2 MAP7D2 MATR3 MBTPS1 MEAK7 MEN1 METTL27 MEX3A MFSD6 MID1 MID2 MLXIPL MRPL49 MRPL50 MSTN MSTO1 MTX1 MUS81 MZB1 NAALADL1 NDUFB11 NHSL2 NKAP NKRF NME5 NONO NOX1 NR0B1 NRK NRXN2 OGT OTUD5 OVOL1 PAIP2 PAQR9 PCBD2 PCDH11X PCDH19 PCNX3 PCOLCE2 PCSK1N PDS5B PGM1 PGRMC1 PHKA1 PIGO PIM2 PIN4 PKLR PLP2 PLS1 PMS1 POLA2 PORCN PPP2CA PPP2R5B PQBP1 PRAF2 PRDM6 PRICKLE3 PRKCE PROB1 PRPS1 PSD2 PSMC5 PSMD10 PTGFRN PYGM RAB25 RASGRP2 RBAK RBM10 RBM3 REEP2 RELA RGN RHOXF1 RIT1 RNASEH2C RNF11 RNF113A RNF216 RP2 RPL22L1 RPL39 RPS4X RPS6KA3 RTL4 RTL5 RUSC1 RXFP4 SAC3D1 SAR1B SCAMP3 SCN4A SCYL1 SEC24A SEPTIN6 SERPINA7 SESTD1 SF1 SH2D1A SH3KBP1 SIL1 SIPA1 SKP1 SLC23A1 SLC25A43 SLC25A45 SLC25A5 SLC25A53 SLC29A4 SLC2A2 SLC35A2 SLC38A5 SLC9A7 SLITRK4 SMARCD2 SNX15 SNX32 SPATA24 SPDYC SRPX2 SSR2 STAG2 STARD13 STING1 STOML2 STRADA STX1A SUV39H1 SYP SYT11 SYTL4 SYVN1 TAF1 TAF1C TANC2 TASOR TBC1D25 TBL2 TCF7 TCP11X2 TFE3 THOC2 TIGD3 TIMM17B TLE1 TM7SF2 TMEM270 TMEM47 TNIK TNMD TNRC18 TRIM45 TRMT2B TRPC1 TSC22D3 TSPAN6 TTC39A TTF2 TTN TXNDC15 U2SURP UBA1 UBE2A UBE2B UBE2D2 UBQLN4 UNC13B UPF3B USP10 USP11 VCP VDAC1 VPS37D VPS51 VSIG1 WAS WDR13 WDR44 WDR45 WFDC1 XIAP XKRX XRN1 XTBD1 YY1AP1 ZC3H12B ZC4H2 ZCCHC18 ZFPL1 ZMYM3 ZNF12 ZNF316 ZNF385B ZNHIT2 ZNRD2

Column: Table_5.XLSX-Table_S15-Unnamed_1
Caption: shared by Inner Mongolia camels were identified between all three comparisons (Figure 2 and **Supplementary Tables S5**)  Click here for additional data file
Genes (259): ABCC5 ABCF3 ABHD11 ACOT8 AHCYL2 AKAP14 ALG13 ALG3 ALG6 AMELX AMOT AP2M1 AP5B1 ARHGAP6 ARL2 ARMCX5 ATG2A ATP6V1D BATF2 BAZ1B BCL7B BEND2 BUD23 CADM2 CAMK2N2 CAMLG CAPN1 CATSPER3 CATSPERH CCDC141 CCDC47 CD40 CD79B CDC42BPG CDC42EP2 CDCA5 CDH22 CDK16 CDKL3 CDKL5 CEP120 CEP83 CFAP47 CITED1 CLDN3 CLDN4 COL4A5 COL4A6 CRADD CSNK1G3 CTSA CXCR3 DCAF7 DDX42 DDX46 DMD DNAJC30 DNTTIP1 DPF2 DVL3 ECE2 EFCAB7 EHBP1L1 EHD1 EIF2B5 EIF2S1 ELMO2 ELN ERCC6L ESX1 FAM199X FAM89B FAU FKBP6 FOXO4 FRMD8 FTSJ3 FZD9 GARIN2 GCNA GJB1 GPHA2 GPHN GPRASP3 GRIA3 HDAC8 HIP1 HS6ST2 HTR3E IL1RAPL1 IL1RAPL2 IL2RG IRS4 ITGB1BP2 ITGB3BP JADE2 JADE3 KAT5 KCNH6 KCNK7 KL KLHL24 LHFPL1 LIMD2 LTBP3 MAP3K11 MAP3K3 MAP4K2 MAP6D1 MBNL3 MED12 MEN1 METTL27 MID1 MLXIPL MMP9 MORF4L2 MRPL49 MSL3 NAALADL1 NCOA5 NDUFB11 NEURL2 NHSL2 NKAP NKRF NLGN3 NONO NRF1 NRK NRXN2 NSUN5 OGT OVOL1 PALS1 PAPOLG PARL PCBD2 PCDH11X PCIF1 PCNX3 PDS5B PEX13 PGM1 PIN4 PLP1 PLTP PLXNC1 POLA2 POM121C PPIC PPP2CA PPP2R5B PRDM6 PSMC5 PUS10 PYGM RAP2C RASGRP2 RASGRP3 RBM10 REL RELA RGN RHOXF1 RNASEH2C RNF113A RP2 RPL39 RPS4X RTL4 RTL5 SAC3D1 SANBR SAR1B SCML2 SCN4A SCYL1 SEC24A SEPTIN6 SESTD1 SF1 SH2D1A SI SIPA1 SKP1 SLC12A5 SLC25A43 SLC25A45 SLC25A5 SLC25A53 SLC35H1 SLC9A7 SLITRK3 SLITRK4 SMARCD2 SMKR1 SMO SNX15 SNX2 SNX21 SNX24 SPATA25 SPDYC STAG2 STARD13 STRADA STRIP2 STX1A SYVN1 TAF1 TANC2 TBL2 TCEAL1 TCEAL3 TCEAL4 TCF7 TCP11X2 TENM1 THOC2 TIGD3 TM7SF2 TMCC3 TMEM270 TMEM31 TNNC2 TNPO3 TRIM50 TRPC5 TRPC5OS TSLIG3A TSPAN33 TTN TXNDC15 UBA1 UBE2A UBE2B UBE2C UBE2H UPF3B USP11 USP34 VDAC1 VPS37D VPS51 VWA5B2 WFDC3 XIAP XTBD1 YEATS2 ZCCHC18 ZFPL1 ZMYM3 ZNF335 ZNF385B ZNHIT2 ZNRD2 ZSWIM1 ZSWIM3

Column: Table_5.XLSX-Table_S16-Unnamed_1
Caption: shared by Inner Mongolia camels were identified between all three comparisons (Figure 2 and **Supplementary Tables S5**)  Click here for additional data file
Genes (378): ABCB6 ABCC5 ABCF3 ACE2 ACOT8 ACOT9 ACTB ACTRT3 ACYP1 AHCYL2 AIFM1 AKAP14 ALG13 ALG3 AMELX AMOT ANKAR ANKRD10 AP1S2 AP2M1 APOO AR AREL1 ARHGAP6 ARHGEF6 ARHGEF7 ARMCX5 ASIC4 ATF2 ATG4A ATG9A ATP5MC3 BCORL1 BFAR BMX CA5B CACNA1F CADM2 CAMK2N2 CAMLG CATIP CATSPER3 CCDC120 CCDC141 CCDC47 CD40 CD40LG CD79B CDH1 CDH22 CDH3 CDK16 CDK5R2 CDKL3 CDKN2C CFAP47 CFAP65 CHN1 CHPF CHST7 CHTF8 CITED1 CLDN11 CLTRN CNOT9 CNPPD1 COG8 COL4A5 COL4A6 CRYBA2 CTDSP1 CTDSPL2 CTPS2 CTSA CXCR3 CXXC5 DCAF7 DDX42 DDX46 DES DLST DMRTA2 DNAJB2 DNAJC18 DNPEP DNTTIP1 DVL3 EBP ECE2 ECSCR EDA2R EIF2B2 EIF2B5 EIF2S3 EIF3J EIF5A2 ELAVL4 ELF4 ELMO2 EPAS1 ERAS ERCC6L ESX1 FAF1 FAM199X FBXL18 FCF1 FEV FOXP2 FRMD5 FRMPD3 FRMPD4 FSCN1 FTSJ1 FTSJ3 GATA1 GCNA GJB1 GLB1L GLOD5 GMPPA GOLM2 GPKOW GPR101 GPR119 GPR160 GPRASP3 GRIA3 GRIPAP1 GRPR HAS3 HDAC6 HDAC8 HIBCH HTR3E IHH IL1RAPL1 IL1RAPL2 INHA INPP1 IRS4 ISCA2 ITGB1BP2 JADE2 JADE3 KCND1 KCNH6 KIAA1210 KL KLHL15 KLHL24 LHFPL1 LIMD2 LRRC34 LRRIQ4 LTBP2 MAGIX MAP3K3 MAP6D1 MARF1 MATR3 MFSD6 MID1 MID2 MLH3 MMP9 MORF4L2 MPV17L MSTN MYNN MZB1 NCOA5 NDUFB11 NEK9 NEURL2 NHEJ1 NHSL2 NIP7 NKAP NKRF NONO NPC2 NR0B1 NRF1 NRK NTAN1 OBSL1 OGT ORMDL1 OSGEPL1 OTUD5 PAIP2 PARL PARN PCBD2 PCDH11X PCIF1 PCSK1N PDF PDS5B PDXDC1 PGF PGRMC1 PHC3 PIM2 PIN4 PIR PLCD4 PLP1 PLP2 PLTP PMS1 PNKD PORCN PPP1R3A PPP2CA PQBP1 PRAF2 PRDX4 PRICKLE3 PRKAG3 PRKCE PRKCI PROB1 PROX2 PRPS1 PRR29 PSD2 PSMC5 PSMD10 PTCHD1 PTPRN RAB33A RBAK RBBP7 RBM10 RBM3 RBMX RBMX2 RESP18 RETREG2 RGN RHOXF1 RNF11 RNF113A RNF216 RNF25 RP2 RPL22L1 RPL39 RPS4X RPS6KL1 RRN3 RTL4 RTL5 S100G SAMD7 SAR1B SAT1 SCN4A SEC24A SEC62 SEPTIN6 SERPINA7 SESTD1 SI SIL1 SKIL SKP1 SLC11A1 SLC12A5 SLC23A1 SLC23A3 SLC25A14 SLC25A43 SLC25A5 SLC25A53 SLC29A4 SLC2A2 SLC35A2 SLC35H1 SLC38A5 SLC7A14 SLC9A7 SLITRK3 SLITRK4 SMARCD2 SMKR1 SMO SNTB2 SNX21 SPATA24 SPATA25 SPEG SPG11 STAG2 STARD13 STING1 STK16 STK36 STRADA STRIP2 SUV39H1 SYAP1 SYNDIG1L SYP TAF1 TANC2 TANGO6 TBC1D25 TCEAL1 TCEAL3 TCEAL4 TCF7 TCP11X2 TERF2 TEX29 TFE3 THOC2 TIMM17B TMED10 TMED6 TMEM198 TMEM31 TNIK TNNC2 TNRC18 TRPC5 TRPC5OS TSC22D3 TSPAN33 TTC39A TTLL4 TTN TUBA4A TXLNG TXNDC15 UBA1 UBE2A UBE2B UBE2C UBE2D2 UBE2H UPF3B USP11 USP37 UTP14A UTP4 VDAC1 VIL1 VPS4A VRTN VSIG1 VWA5B2 WAS WDR13 WDR45 WFDC3 WNT10A WNT6 XIAP XTBD1 YEATS2 YLPM1 ZC2HC1C ZCCHC18 ZDHHC9 ZFAND2B ZIC3 ZMYM3 ZNF12 ZNF142 ZNF280C ZNF316 ZNF335 ZRSR2 ZSWIM1 ZSWIM3
